Gene lists read by software from the paper's tables and supplementary files (Rummagene). Names were converted to human gene symbols, whatever the organism studied; row order is not kept.

Genes (6): BIRC5 RRM2 BCL2L1 METAP2 HMGB2 SPHK1
Column: v1.xml-Table_I-Gene_name

Paper: PMC4402266
